Paper: PMC5309787 (part 3 of 3)
Source: Rummagene, which extracts columns of genes from supplementary tables. Genes are given as human symbols even where the study used another organism, and not in the table's order.

Column: ncomms14262-s7.xlsx-Deleted_genes-Unnamed_7
Caption: Supplementary Data 5List of deleted genes in the OT cohort
Genes (400): ABCA13, ABLIM2, ABR, ACACA, ACAP2, ACVR2A, ADAMTS10, ADAMTS3, ADARB2, ADGRE2, ADGRL2, ADGRL3, AGBL4, AJAP1, AKAP13, ALK, ANKLE2, ANKRD11, ANKRD36, ARB2A, ARHGAP11B, ARHGAP31, ARHGAP6, ARHGEF17, ASAP1, ASB3, ASCC3, ASIC2, ATP13A1, ATP2A2, ATP9B, AVL9, AXL, BANP, BARD1, BCAS1, BCR, BIRC6, BTNL9, C14orf39, C16orf95, C8orf34, CACNA1D, CACNB4, CADPS, CAMTA1, CAPN3, CAPSL, CAPZB, CARF, CBFA2T3, CCDC178, CCDC57, CCDC85C, CCDC91, CCSER1, CCZ1B, CD226, CDH23, CDHR2, CELSR1, CELSR2, CEP128, CERS4, CERS6, CFAP46, CFAP54, CHN2, CLCN5, CLK3, CLPTM1L, CLSTN2, CMIP, CNTN5, CNTNAP2, CNTNAP3B, COL18A1, COL24A1, COLEC11, CRACD, CRTC1, CSMD1, CSMD3, CTNNA3, DAB1, DAW1, DCC, DDR1, DDX10, DGKD, DHRSX, DIAPH2, DIP2C, DIS3L2, DLG2, DLGAP2, DMBT1, DNHD1, DOCK1, DOCK6, DRC11, DRC3, DUSP14, EDAR, EGLN3, EIF2B5, EIPR1, EPHA6, ERBB4, FAF1, FAT3, FBF1, FBXL17, FBXW7, FCGBP, FCGR2B, FGF13, FHIT, FLG, FOXN3, FOXN4, FOXP1, FOXP2, FRMD5, GABRG3, GAK, GLI2, GLIS1, GMDS, GOLGA8A, GPBP1, GPHN, GPI, GPM6A, GPR137B, GRID2, GRIK2, GRM4, GRM5, GSK3B, HACL1, HDAC4, HDAC9, HEATR4, HECW2, HIRA, HLF, HS6ST1, HTT, IMMP2L, INPP4B, INPP5A, IQCH, ITFG1, ITPR3, JAK2, JAKMIP3, JUP, KANSL1, KATNAL2, KAZN, KCNC1, KCNN2, KCNQ1, KCTD5, KDM4B, KIAA0825, KIAA1217, KIAA1328, KIF26B, KIR2DL4, KIR3DL1, KLHL25, KLHL26, KMT2C, LAMA2, LAMB4, LHX4, LILRA6, LILRB3, LINGO1, LMF1, LPA, LRBA, LRIG1, LRMDA, LRP1B, LRRTM4, LSAMP, LYRM4, MACROD2, MAML2, MAPK6, MBD5, MCTP2, MDGA2, ME1, MECOM, MED26, MGAM, MGMT, MINAR1, MPPED1, MSR1, MUC19, MUC2, MUC20, MUC22, MUC4, MUC5B, MYT1L, NAALADL2, NAIP, NAPA, NBAS, NBPF20, NECAP1, NFE2L1, NGEF, NME7, NOTCH3, NPHP4, NR2E3, NRXN1, NTM, OBSCN, OCA2, OPCML, OSBP2, OTOF, OTUD7A, PACRG, PALD1, PAQR5, PAX5, PCBP3, PCDHA1, PCDHA2, PCDHA3, PCDHA4, PCDHA5, PCGF3, PCLO, PDE10A, PDE4D, PDE6B, PDXDC1, PHC1, PHF2, PIEZO2, PIP5K1C, PKM, PLCL2, PLEKHA7, PLEKHB2, PLXNB1, POLE, PPP2R2B, PRB1, PRDM10, PRKG1, PRKN, PRORP, PRR4, PRSS50, PSD3, PSEN2, PTEN, PTGER3, PTPRD, PTPRF, PTPRG, PTPRK, PTPRN2, PTPRU, PUDP, RAB11FIP3, RAB6B, RABGAP1L, RANBP17, RAP1GDS1, RARA, RARB, RASGEF1A, RBBP8, RBFOX1, REDIC1, RET, RGS7, RHCG, RIMBP2, RIMS3, RIN3, RPH3AL, RPS9, RPTOR, RSRC1, RSRP1, RUVBL1, SAMD5, SARM1, SASH1, SBF1, SBNO1, SCAPER, SCARB1, SDC3, SEMA6B, SESTD1, SGCD, SHC2, SIDT2, SIGLEC5, SIRPB1, SIRT5, SLC1A7, SLC22A8, SLC24A2, SLC24A4, SLC25A26, SLC27A6, SLC2A13, SLC37A2, SLC44A5, SLC4A3, SLC5A10, SLC66A2, SLC6A5, SMAD3, SMAD4, SMARCA4, SMG6, SMIM12, SMOC2, SNTG2, SORBS1, SPRN, SPTSSA, SSBP3, ST6GALNAC3, STK32B, STRC, STXBP5L, SUMF1, SYMPK, SYN2, TAFA5, TAS2R14, TBC1D16, TBC1D22A, TBC1D3C, TBC1D3G, TBC1D3H, TBC1D5, TBCD, TCF12, TCF4, TDRD12, TENM3, TERT, TGFB1, THBS2, THBS4, THSD4, THSD7B, TMEM120B, TMEM132C, TMEM132D, TMEM179, TMEM266, TMPRSS6, TMTC2, TNFRSF10B, TPCN2, TPO, TPPP, TRIM16, TSBP1, TSHZ2, TSPEAR, TTC34, TTC39A, TUB, TUSC3, UBE3A, USP6, VGLL4, VILL, VPS13B, WDR12, WDR27, WDR7, WNT7B, WWOX, ZDHHC11, ZNF254, ZNF266, ZNF407, ZNF423, ZNF655

Column: ncomms14262-s18.xlsx-5-FU_mini_classifier_PDX-Unnamed_1
Caption: Supplementary Data 16Classification of responders and non-responders for 5-FU treatment
Genes (14): CCR6, DDX43, FTL, GATAD1, HOXD1, L1CAM, MAGEA11, MRAP2, MYRIP, PACS2, RHBDL2, SLC9A8, SUPT7L, TNFSF13

Column: ncomms14262-s17.xlsx-afatinib_PDO-Unnamed_1
Caption: Supplementary Data 15Gene signatures related to drug sensitivity in patient derived models
Genes (126): ACTA2, ADAMTS15, ANXA10, ANXA6, AQP3, ASCL5, ATOH1, ATP2C2, BAG2, BASP1, BMF, BST1, BST2, BTNL3, C2CD4A, C2CD4B, CA4, CCL5, CCND2, CD70, CHP2, CHRNA1, CHST11, CHST5, CLDN10, CLDN15, CLK1, CMPK2, COXFA4L3, CPS1, CTNNA2, CXCL14, CYP24A1, DDIT4L, DKK1, DPYSL3, EGF, ELF5, ELOVL7, ENPP3, EPHA7, ERRFI1, FABP3, FAM3B, FAS, FGF19, FN1, FPR3, FSCN1, FXYD6, FZD10, GABRA3, GJC2, GNAI2, GRAMD1B, GREM1, GSTM1, GTF3A, GTSF1, HEPHL1, HS3ST4, IGF2, IGF2BP1, INHBB, INS-IGF2, KCNJ3, KCTD12, KIF13A, KLHL13, KLK13, KRT6B, LAT, LCP1, LEMD1, LTBP1, MAGEA4, MMP2, MUC12, MUC17, MUC2, MX1, MYL3, NES, NGFR, NOTUM, PCDHB16, PDZD8, PHLPP2, PIGR, PIK3AP1, PPP1R18, PRKX, PRSS21, PRSS56, PTGER4, PTK7, PTPN7, RBP1, REG4, RGS4, RHOB, RRAD, SCG3, SGMS1, SI, SLC28A2, SLC2A1, SLC2A3, SLC43A3, SLFN11, SMOC1, SNAP25, SPAG1, SPINK4, ST3GAL1, SYNPR, TF, TGFB2, TGM3, TIPARP, TMEM200A, TNFRSF11A, TRIM22, TUBB3, UNC13B, VANGL2

Column: ncomms14262-s17.xlsx-AZD8931_PDO-Unnamed_1
Caption: Supplementary Data 15Gene signatures related to drug sensitivity in patient derived models
Genes (65): ACTA2, ANXA10, ANXA13, AQP3, BAG2, BASP1, C2CD4A, C2CD4B, CD70, CHI3L1, CITED1, CPS1, CTNNA2, CXCL14, DDIT4L, DKK1, ELOVL7, ERRFI1, EXT1, FABP3, FAS, FN1, GABRA3, GRAMD1B, GREM1, GSTM1, HEPACAM2, IGF2, INS-IGF2, KCNJ3, KCTD12, KRT6B, LAMA2, LAT, LCP1, LY6D, LY6G6C, MDM2, MUC17, MUC2, MUC6, NLRP2, PGC, PITPNC1, PTPN7, RAMP1, RBP4, REG4, RGS4, RHOB, RNF157, RRM2B, SGMS1, SI, SLC28A2, SLC9A3, SMPX, SPINK4, SYBU, TF, TGFB2, TGM3, TMEM200A, TRIM22, ZMAT3

Column: ncomms14262-s17.xlsx-vandetanib_PDO-Unnamed_1
Caption: Supplementary Data 15Gene signatures related to drug sensitivity in patient derived models
Genes (53): BAG2, BASP1, BST2, BTNL8, C2CD4A, CALB1, CATSPERZ, CCDC190, CCND2, CEP15, CHI3L1, CHRNA1, CLCA1, COL5A1, CORO1A, CPS1, CXCL14, ESAM, FAM3B, FAS, GJC2, GNAI2, GSTM1, HSPB6, IGF2, INS-IGF2, KCNH8, KCTD12, LAT, LCP1, MICB, MUC1, PCCA, PCDHB16, PHLDB2, PLAAT2, PLAU, PLEKHS1, PRAC1, PTCH1, RBP4, RGL3, RGS4, SEMA3F, SGMS1, SI, SLC28A2, SPAG1, SPINK4, TGM3, TMEM200A, TPST1, TUBB3

Column: ncomms14262-s17.xlsx-gefitinib_PDO-Unnamed_1
Caption: Supplementary Data 15Gene signatures related to drug sensitivity in patient derived models
Genes (46): AQP3, ART3, BAG2, BASP1, C2CD4A, CCND2, CD70, CHRNA1, CHST5, COL9A3, EFR3A, ERRFI1, FAM3B, FAS, GNAI2, GSTM1, IFI30, IGF2, IGF2BP1, INS-IGF2, JPH1, KCNJ3, KCTD12, MALRD1, NES, PCDHB16, PDZD8, PGBD5, PLAU, PRKX, PTPN7, RAB3B, RGS4, RRM2B, RUNDC3A, SBSPON, SERPINB6, SGMS1, SI, SLC28A2, SPAG1, SPINK4, TDO2, TMEM200A, TMPRSS5, TRIM22

Column: ncomms14262-s17.xlsx-AZD8931_PDX-Unnamed_1
Caption: Supplementary Data 15Gene signatures related to drug sensitivity in patient derived models
Genes (165): ABHD2, ABLIM3, ACTL8, AKAP12, AKIRIN1, AKR1C4, ANO1, ANPEP, AQP5, ARSJ, BCAM, BNIP3, BOD1, C6orf15, CA8, CACNA1H, CALB1, CALHM2, CBLN1, CBX6, CCL20, CDKN2B, CELF3, CELF6, CLN3, COCH, COL1A1, COL1A2, CRIP2, CTAG2, DMRT2, DNAJC12, DNALI1, DPYSL2, DSG3, DUSP4, E2F5, ECHDC3, EPHA4, ETV5, F3, F5, FASTKD4, FCGBP, FKBP1B, FN1, FSCN1, FYN, GAD1, GADD45A, GAL, GGCT, GLA, GNAI1, GNAI2, GPR37, GSTM1, HBA2, HDGFL3, HEPACAM2, HOXB2, HOXB4, HOXD1, HOXD13, HOXD4, HOXD8, HOXD9, HSPD1, HYAL1, KCNJ2, KIF26A, KLK11, KLK6, KLRC2, KLRG2, KRT5, KRT6A, LAT2, LRP4, LY6D, LYZ, MAOB, MAP7D2, MAPK11, MBP, MEGF9, MPLKIP, MRPS24, MS4A8, MTTP, MYRFL, NCALD, NIP7, NKRF, NOB1, NRP1, NTSR1, NUPR1, PCDH20, PCDHB2, PDE3A, PDE5A, PHLDA1, PIWIL1, PKIA, PLK2, PLXNB3, PLXND1, PON3, PPP1R14A, PRF1, PRR15, PRSS1, PTPRF, PUM3, RAMP1, RASL10B, RBBP8, REG4, RIMBP2, RIMS3, RMI2, RNF11, RNF135, RPRML, SACK1A, SBSPON, SDR16C5, SERPINA6, SERPINI1, SIX2, SLC13A2, SLC18A1, SLC19A3, SLC39A2, SLC4A3, SLC4A4, SLITRK6, SNURF, SOX13, SOX2, SPTSSB, SRPK3, SYTL5, TAC1, TFF2, THBS2, TKTL1, TM4SF4, TNC, TNFRSF11B, TOP1MT, TOX, TRERF1, TRIB2, TRIM72, TRNP1, TYSND1, UNC5B, WASF3, WSB2, XKRX, ZBTB7C, ZIC2, ZNF532

Column: ncomms14262-s17.xlsx-afatinib_PDX-Unnamed_1
Caption: Supplementary Data 15Gene signatures related to drug sensitivity in patient derived models
Genes (148): ABHD2, ABLIM1, ABLIM3, ALDH1A1, AMIGO2, ANKRD13B, AQP5, ARL4C, ARSJ, BCAR3, BNIP3, BRSK2, C6orf15, CALB1, CALHM2, CAMKV, CBX6, CD109, CDIP1, CDK2AP1, CHST15, CHST3, CKAP4, CLSTN3, CNTFR, COCH, COL1A2, CRIP2, CRYZ, CSAG1, CXCL2, DBN1, DCDC2, DHRS9, DKK4, DMRT2, DNAJC12, DPYSL2, DSG3, DUSP4, E2F5, ERC1, ETV5, F3, FGF19, FKBP1B, FN1, FSCN1, FYN, GABARAPL1, GAD1, GADD45A, GAL, GASK1B, GJB5, GNAI2, GNB5, GPX8, GSN, GSTM1, HDGFL3, HEPHL1, HOXB2, HOXD1, HOXD10, HOXD11, HOXD13, HOXD4, HOXD8, HOXD9, IGFBP6, IL17RD, IL23A, KIF26A, KLK11, KLK6, KLRC2, KLRG2, KRT5, KRT6A, LCK, LEF1, LY6D, LYZ, MAGEA12, MAGEA3, MAOB, MMP10, MYC, NLRP2, NMUR2, NRCAM, NRP1, NRP2, NTSR1, NUPR1, NXN, PCSK1N, PHLDA1, PIWIL1, PLK2, PLXNB3, PPP1R14A, PPP1R18, PRR15, PRSS22, RAB27B, RAI2, RAMP1, RBBP8, RHOBTB3, RPRML, SACK1A, SBSPON, SEMG1, SERPINA3, SERPINE1, SERPINF1, SERPINI1, SLC39A2, SLC4A3, SLITRK6, SMARCA1, SOX2, SPTSSB, SRPX, ST3GAL4, SYT1, SYTL5, TAC1, TBX18, TCN1, THBS2, TM4SF4, TNC, TOP1MT, TRERF1, TRNP1, TTC9, TUBB2B, WASF3, WNK1, WSB2, ZBED2, ZDHHC11B, ZIC2, ZNF337, ZNF532

Column: ncomms14262-s17.xlsx-cetuximab_PDX-Unnamed_1
Caption: Supplementary Data 15Gene signatures related to drug sensitivity in patient derived models
Genes (241): ABHD12, ABLIM3, ACOT13, ACOT8, ADTRP, AGRN, AHCYL2, ALOX5, ALPG, AMACR, ANO1, ANTXR2, ANXA1, ANXA10, APMAP, APOL1, AQP5, ARHGEF28, ARHGEF37, ARSJ, BCAS4, BHLHE41, BLVRA, BNIP3, BST2, C8orf33, CA2, CALB1, CAMKV, CAV2, CCDC88B, CCL5, CD109, CD200, CD55, CDCP1, CDIP1, CDKN1A, CDKN2B, CEACAM7, CEL, CES1, CHCHD7, CHST15, COPS5, CREB3L1, CREG2, CTDSPL, CTNNBL1, CTSE, CYP2W1, DDX27, DGKA, DMRT2, DNAAF5, DNMT3B, DOCK5, DUSP4, E2F5, ECHDC3, ENGASE, ENTPD6, EPHA4, EREG, F3, FABP3, FADS6, FAM114A1, FAM177B, FASTKD4, FCGBP, FHDC1, FITM2, FJX1, FKBP1B, FN1, FOXD2, FSCN1, FYN, GDPD5, GJB5, GLG1, GNA15, GPX8, GRAMD1B, GZF1, HBA2, HDGFL3, HOXD1, HOXD13, HOXD4, HOXD8, HOXD9, HR, HSD17B2, HYAL1, IFI16, IFI44L, IFIT1, IFIT2, IFIT3, IGFBP3, IGFBP6, IL1RN, ITM2C, JUN, KAT2A, KCNS3, KIF26A, KLF12, KLK6, KLK7, KLRG2, KRT5, KRT7, KYNU, LCK, LCN2, LEF1, LYZ, MAGEA11, MAP3K6, MAP7D2, MDFIC, MED30, MLPH, MOCS3, MPLKIP, MUC2, MYC, NANP, NELFCD, NFKBIZ, NOD1, NRN1, NRP1, NTSR1, NUPR1, NXPE4, NXT1, OASL, PAAF1, PCMTD2, PDE3A, PDE4D, PHLDA1, PIGU, PLAAT3, PLAGL2, PLK2, PLTP, PLXNB3, POFUT1, PPP1R14A, PPP1R3D, PRR15, PSMA7, PTP4A3, PTPN13, PXN, RAB27B, RAB38, RAE1, RAMP1, RAMP2, RARRES1, RARRES2, RASL10B, REG4, RHOBTB3, RHOF, RPRML, SACK1A, SBSPON, SCML2, SDR16C5, SELPLG, SEMG1, SERPINA10, SERPINA3, SERPINA6, SERPINB5, SGCB, SLC19A3, SLC1A7, SLC39A2, SLC5A6, SLC6A4, SLITRK6, SMARCA1, SMTNL2, SNRPB2, SNRPN, SNURF, SORBS1, SOX2, SPATA18, SPATA25, SPTSSB, STAT5B, STING1, SUSD3, SYBU, SYTL5, TAF4, TCN1, TFF2, TGIF2, THBS2, TIMP3, TM4SF4, TMEM252, TMEM263, TMEM70, TNC, TNIK, TOP1MT, TP53RK, TRERF1, TRIB2, TRIM54, TRNP1, TSPAN6, TTPA, TUBB2A, ULBP2, UNC5B, URAD, VNN1, VPS35L, VSIG2, WARS1, WASF3, WIF1, WSB2, YAE1, ZBTB7C, ZIC2, ZNF300, ZNF34, ZNF385A

Column: ncomms14262-s17.xlsx-Avastin_PDX-Unnamed_1
Caption: Supplementary Data 15Gene signatures related to drug sensitivity in patient derived models
Genes (240): ABCA3, ABCC4, ABHD3, ADA2, ADAT2, ADTRP, AHCY, AHCYL2, AHNAK, AIG1, ALDH4A1, ALG14, ALG3, ALOX5, AMACR, ANO8, AP1S3, APOD, AQP5, AQP8, ARL2, ASPHD1, ATP5F1E, ATP5MG, ATP5MJ, AXDND1, B3GALT5, B3GNT6, BARX1, BCAS1, BEX4, BPHL, C11orf71, C1QTNF3, C2, CA1, CA2, CALB1, CD109, CDC42BPA, CES1, CFAP73, CHD3, CHEK2, CHST13, CHST3, CIC, CKMT2, CLDN18, CMPK2, COMMD6, CPS1, CRYBG3, CSAG1, CSNK2B, CST1, CST2, CTAG2, CTSE, CTXN1, CXCL14, CXCL16, DDT, DDX60, DHRS9, DMKN, DMPK, DUSP1, EBPL, EIF6, ENTPD8, ERF, ERMARD, ETV4, EVI5L, FAM131B, FAM20C, FCGBP, FGD1, FSTL3, FUNDC2, FZD10, GALNT5, GNB5, GOLT1A, GPC1, GPCPD1, GPR155, GRHL3, GTF3A, GTF3C6, GZMB, HBA2, HDGFL3, HES4, HMGA1, HSD3B7, HSF2, IFI44, IFI44L, IFIT1, INAVA, ISM2, ITM2C, KCTD15, KDM6B, KLHDC8B, L1TD1, LAMA2, LEFTY1, LETMD1, LNX2, LRP4, LUC7L, LYRM4, MAGEA12, MAGEA3, MAGEA6, MCUR1, MEGF6, MLLT1, MME, MRPL57, MTIF3, MUC2, MYH7B, MYOF, NACA2, NACC1, NBEAL1, NID1, NLGN2, NLRP2, NOD2, NOPCHAP1, NPTX2, NR3C2, OLFML3, OSBPL1A, PBDC1, PDIA3, PEBP1, PFDN5, PFKP, PHF11, PHKA2, PI3, PID1, PIN4, PLA2G2A, PLEC, POLR1D, PPP1R14A, PRDX5, PRR12, PRSS12, PSMG4, PTPRU, RAB40B, RASL10B, RBMX2, RCN1, REG4, RELL1, RETNLB, RMI2, RNF5, RPP40, RRAGB, RSAD2, S100A3, SAMD9, SAMD9L, SBNO2, SCAF1, SCG5, SEC24D, SEMG1, SERPINI1, SETD7, SEZ6L2, SFXN4, SGPP2, SHLD1, SIPA1L3, SLC13A3, SLC19A3, SLC1A7, SLC28A2, SLC4A4, SLC5A6, SLC9D1, SMS, SNRPB2, SNRPC, SOX12, SPAG4, SPIN2B, SSTR5, STEAP2, STMN3, STS, STX3, SULT1A1, TBC1D7, TESMIN, TGFB1, TIMM10, TLR3, TMCC3, TMEM140, TMEM14B, TMEM14C, TMEM186, TMEM64, TMSB4X, TMX2, TNFRSF19, TNNC1, TNNT1, TOMM34, TOMM7, TPP1, TRIB3, TRIM56, TRIM7, TRMT112, TSEN2, TYMP, UBE2C, ULBP2, UQCC5, VMA21, WIF1, WRNIP1, XKRX, ZCCHC3, ZG16, ZIC2, ZNF711

Column: ncomms14262-s17.xlsx-5-FU_PDX-Unnamed_1
Caption: Supplementary Data 15Gene signatures related to drug sensitivity in patient derived models
Genes (235): ADAMTS15, ADM, ADTRP, AFMID, AGAP2, ALPG, ANGPTL4, ANKRD37, ANPEP, ANXA6, AOPEP, APOBR, APOD, AQP1, ARLN, ASNS, ASXL1, ATP1B1, B3GNT6, BCL10, BCL6, BMP2, BNIP3L, BRI3BP, C1QL1, C2orf72, C6orf15, CA1, CA2, CA8, CAAP1, CACNG4, CASKIN1, CBFA2T2, CCR6, CD200, CDC42EP5, CEP250, CFD, CHD6, CHN2, CHST5, CIMIP2A, CLGN, CMTR1, CNPY3, COXFA4L2, CPLX2, CPNE1, CPOX, CPS1, CRACD, CREB3L1, CST1, CST2, CTSE, CXCR4, CYB5B, CYP2W1, DDX43, DIPK2A, DMAP1, DNAJC22, DNALI1, DPH7, DXO, EGLN3, ENO3, ERO1A, FAHD1, FAM13A, FAM151A, FAM177B, FBXO16, FBXO2, FCGBP, FJX1, FOS, FTL, GAS2L1, GATAD1, GIGYF1, GJB5, GLIPR2, GNAI1, GPC3, GPR153, GRINA, GSKIP, GSS, GSTM1, GTF2A2, GTF3A, HAVCR1, HDGFL3, HK2, HOXD1, HOXD9, HPCA, HSPB6, HYAL1, IFI6, IGF2BP1, IL1B, IRS2, ITLN1, ITM2C, KCNS3, KIF26A, KITLG, KLF2, KLF4, KLF9, KLHL42, KYAT1, L1CAM, L3MBTL1, LAMP1, LAT2, LCN15, LDAF1, LDHD, LEFTY1, LIMA1, LRRC26, MAGEA11, MAN2C1, MB, MCRIP1, MEGF6, MME, MOGAT2, MPV17, MPZL2, MRAP2, MUC4, MUTYH, MYCN, MYRIP, NDRG1, NEU1, NPTX2, NXPH4, OBP2B, ODAM, OLFM4, P3H2, P4HA1, P4HA2, PABPC1L, PABPC4, PACS2, PAG1, PCDHB16, PCSK4, PDK4, PFKFB3, PFN2, PGAM1, PGK1, PIGR, PIWIL1, PLA2G3, PLA2G4B, PLAG1, PLAU, PLCG1, PLCG2, PNCK, POFUT4, POLR2J2, PRAF2, PRELID2, PRF1, PRSS33, PTGER2, PTPRR, QSOX2, RAB26, RAI2, RARRES2, RBM39, RBMS1, REG3A, REP15, RHBDD2, RHBDL2, RHOV, RSPH9, S100A2, SCAMP5, SCGB2A1, SCO1, SEMA3A, SERPINA6, SERPINB1, SIAE, SIX2, SLC13A2, SLC25A27, SLC28A2, SLC2A4RG, SLC39A13, SLC4A4, SLC5A2, SLC6A8, SLC9A8, SMARCA1, SNX32, SOWAHD, SOX2, SPATA18, SREBF1, ST6GALNAC1, STMN3, STX16, SUPT7L, TAS1R3, TDP2, TEAD2, THEMIS2, TKTL1, TMEM198, TMEM253, TMEM45A, TMEM50B, TNFSF13, TPSG1, TRIM72, TTI1, UGT2B7, UPK3BL1, WDR35, ZG16, ZNF395

Column: ncomms14262-s19.xlsx-Cetuximab_mini_classifier-Unnamed_1
Caption: Supplementary Data 17Classification of responders and non-responders for cetuximab treatment
Genes (16): AHCYL2, DNAAF5, EREG, FYN, GDPD5, HOXD9, PAAF1, RAMP2, SORBS1, SOX2, STAT5B, TM4SF4, TMEM70, VPS35L, WARS1, ZNF34

Column: ncomms14262-s15.xlsx-GFP_cells_diff_genes-Unnamed_1
Caption: Supplementary Data 13Expression values of differentially expressed genes in 151_MET_CELL1 Wnt -negative, -low, -high sorted fractions and unsorted cells
Genes (393): A2M, ABCC3, ACE2, ACKR3, ACSL1, ADIRF, AEBP1, AGMAT, AGR3, AKR1B10, ALDOB, ANKRD22, ANXA13, ANXA6, APCDD1, APOA2, APOE, ARHGEF17, ASPSCR1, ASS1, ATF3, ATP10B, ATP7B, BACE2, BAMBI, BASP1, BCAM, BEX3, BGN, BHLHE41, BMP7, BNIP3, BSPRY, C1orf115, C1orf21, CA12, CA4, CA6, CAB39L, CADM1, CADM4, CBR1, CCL20, CD4, CD44, CD55, CD74, CD8B, CDA, CDKN1A, CDKN1C, CDS1, CEACAM5, CEACAM6, CEBPA, CEL, CES1, CES2, CHCHD10, CHP2, CHRNA1, CHRNA3, CHST15, CIB2, CLDN11, CLDN15, CLDN2, CLDN3, CLDN5, CLSTN3, CMBL, CMTM3, CNNM4, COL17A1, COL9A3, CORO2A, CORO2B, COXFA4L2, COXFA4L3, CPT1A, CPXM1, CRABP2, CREB3L1, CSRNP3, CST1, CXCL16, CXCR4, CYP2W1, DACT2, DBN1, DCBLD2, DDC, DEFA5, DEFA6, DGAT2, DLX1, DLX2, DRAM1, DUSP5, DYSF, EFEMP2, EFNB1, EMP1, ENG, ENPP3, EPB41L4B, ERVMER34-1, ESPN, ESRRA, F10, F13A1, F2RL1, FA2H, FABP1, FABP2, FAM171B, FAM3D, FBLN2, FBP1, FCER1G, FGF19, FGF20, FGFBP1, FGFR1, FGFRL1, FHL2, FILIP1L, FKBP4, FKBP9, FLNA, FLRT3, FMOD, FOXQ1, FSCN1, FSTL1, FUT3, FUT6, FXYD3, FYN, FZD10, FZD5, GAB2, GABRA3, GAS6, GCNT3, GJB2, GLUL, GNAI2, GNE, GPC4, GPR155, GPR160, GPSM3, GPX8, GRAP, H1-2, H2AC6, H2BC12, H2BC5, HAS2, HCN1, HEY2, HHLA2, HMGCS2, HMGN3, HOXB3, HOXB4, HOXB8, HPN, HSD11B2, HSPA12A, HSPG2, HTR1D, HUNK, IER5L, IFT74, IGDCC3, IGF2, IGFBP2, IL17RD, IL23A, IL33, INHA, INHBB, INPP5D, INS-IGF2, IQGAP2, IRF8, IRX5, ITGA5, JARID2, KCNJ10, KCNK1, KCNN4, KCNQ1, KLF12, KLF4, KREMEN1, KRT20, KRT5, KRTCAP3, L1CAM, LAMB2, LARGE2, LGALS2, LGALS4, LGALS9, LGR5, LIMA1, LIMD2, LIME1, LINGO1, LMO2, LPAR6, LPXN, LRRC19, LTB, LTBP3, LYN, MAF, MAOA, MDFI, MDK, MEX3A, MFAP2, MFGE8, MGAT4A, MGLL, MLLT11, MME, MMP1, MMP2, MMP7, MOB3B, MPC1, MTARC2, MTMR11, MTSS1, MTTP, MUC17, MYADM, MYEOV, MYH7B, MYL9, MYO1A, MYO1D, NBL1, NCR3LG1, NECTIN1, NFE2, NGFR, NKD1, NKD2, NOTUM, NR2F1, NREP, NRP1, NRP2, NRSN2, NXPH4, OBSL1, OLFM4, OLFML3, ORAI3, PADI2, PAQR5, PBXIP1, PCDH18, PCK1, PDGFC, PDZRN3, PFKFB2, PFKP, PHGR1, PIM1, PIP5K1B, PLCB3, PLCB4, PLEKHB1, PLEKHS1, PLS1, PLXND1, PPP1R1B, PROX1, PRSS3, PTCH1, PTK6, PTK7, PTP4A3, PYGB, RASL11B, RBP1, RDH10, RDX, REG4, RGL1, RNF19B, RORA, RTL8B, S100A3, S100P, SACK1E, SBK1, SCIN, SCT, SDC3, SDCBP2, SEMA3A, SERPINA1, SERPINE1, SERPINI1, SESN3, SGPP2, SIAE, SLC17A5, SLC27A2, SLC29A4, SLC2A1, SLC2A12, SLC2A3, SLC5A1, SLC6A20, SLC6A8, SLC7A8, SLITRK6, SMAD9, SMARCA1, SMIM24, SMO, SMOC2, SMOX, SNAI1, SOD3, SORBS3, SOX4, SP5, SP8, ST6GAL2, ST6GALNAC1, STRA6, SULF2, SYT1, SYT11, TBX10, TEAD2, TENT5C, TFDP1, TIGAR, TJP3, TM4SF20, TM4SF4, TMEM204, TMEM45A, TMEM54, TNFRSF11A, TNFRSF6B, TPD52L1, TRIM14, TSPAN1, TSPAN5, TSPAN7, TUBAL3, TUBB2B, TUBB3, UGT1A1, UGT1A10, UGT1A3, UGT1A4, UGT1A5, UGT1A6, UGT1A7, UGT1A8, UGT1A9, UGT2A3, USP11, VANGL2, VASN, VCAN, VDR, VSTM2L, VWA2, WASF3, WIF1, WIPF1, WNT5B, XK, ZBTB46, ZNF362, ZNF385A, ZNF503, ZNF608, ZNF853, ZNRF3
